Paper: PMC12779242
Source: Rummagene, which extracts columns of genes from supplementary tables. Genes are given as human symbols even where the study used another organism, and not in the table's order.

Column: BIT-123-363.nxml-Table_2-Target_gene
Genes (15): AIF1 CD68 GAPDH GFAP IGF1 IRF8 OLIG2 P2RY12 P2RY13 PCNA RPL22 RUNX1 S100B SLC1A3 TUBB3
